Paper: PMC4429173
Gene lists read by software from the paper's tables and supplementary files (Rummagene). Names were converted to human gene symbols, whatever the organism studied; row order is not kept.

Column: tp20159a.nxml--Unnamed_0
Caption: each case, which is the same direction of effect as in the chip experiment (**Table 2**)  Replication sample (N=142)RORaGCET2CHI3L2LSP1SMARCC2VPS13ARECQLRAP1GAP
Genes (7): LSP1, RECQL, VPS13A, RAP1GAP, SMARCC2, GCSAM, CHI3L2
